Paper: PMC13618859
Gene lists read by software from the paper's tables and supplementary files (Rummagene). Names were converted to human gene symbols, whatever the organism studied; row order is not kept.

Column: v1.xml-Table_1-Target
Genes (13): ACAN, ACSL4, ACTB, FTH1, GPX4, HMGB1, MAP1LC3A, MMP13, MMP3, NCOA4, PTGS2, SQSTM1, UCHL3
